Paper: PMC12023374
Gene lists read by software from the paper's tables and supplementary files (Rummagene). Names were converted to human gene symbols, whatever the organism studied; row order is not kept.

Column: 12864_2025_11577_MOESM2_ESM.pdf-17-Month_Group
Genes (5): C5, C3, C4A, C6, C2
